Gene lists read by software from the paper's tables and supplementary files (Rummagene). Names were converted to human gene symbols, whatever the organism studied; row order is not kept.

Genes (13): SERPINB6 ERCC3 EAF2 SOCS2 GADD45B IL4I1 EEF1E1 CSRNP2 PRKRA PMAIP1 MIF BIRC5 CHEK2
Column: ijmm-29-04-0690.pdf-4-Pimatinib2

Genes (7): CFDP1 ANXA4 SOCS2 COL18A1 NLRP1 BCL2L12 ERCC2
Column: ijmm-29-04-0690.pdf-5-NLRP1

Paper: PMC3577368
